Paper: PMC10806268 (part 151 of 167)
Source: Rummagene, which extracts columns of genes from supplementary tables. Genes are given as human symbols even where the study used another organism, and not in the table's order.

Column: mmc5.xlsx-h_all_v2022_1_Hs_symbols-Unnamed_1016
Genes (143): ALMS1, ALOXE3, ARHGEF10, ATAD3A, ATRX, B2M, BAG5, BCAP29, BCL6, BMP2, BMPR2, CAMK2A, CCDC61, CCL14, CCND1, CCNP, CD38, CD79B, CDC20, CDK17, CDK5RAP2, CEACAM1, CEACAM19, CHP2, CHPF, CNBP, CPAP, CTTNBP2NL, CX3CL1, DDIT4, DUOX2, ENTPD5, EXOSC9, FGF19, FXR1, GABRQ, GALNT4, GALR2, GGPS1, GSDMD, HYAL3, IL36G, ING4, INSL3, KIF14, KIR2DL1, KRT25, LAPTM4A, LHX9, MAP2K7, MOB3B, MRPL49, MRPS23, MZB1, NTSR1, NUSAP1, OGG1, OGT, OPRK1, PAK6, PAPSS1, PDE8A, PHIP, PIF1, PIH1D1, PIK3C2B, PIK3CD, PIK3CG, PITX3, PLAU, PLTP, PMEPA1, POLE2, POU4F3, PPM1A, PPP1R12A, PPP1R26, PRKAR2B, PRM3, PSEN2, PTGS2, PTPRS, RAB4A, RAE1, RASSF7, RBBP7, RCC2, RDH11, RET, RHBDD1, RIF1, RNF111, RNF144A, RNF170, RNF5, RORA, RSAD1, SAPCD2, SART3, SEMA5A, SFRP2, SH3RF1, SHTN1, SIAH1, SLC24A1, SLC25A12, SLC4A2, SLC8B1, SMARCC1, SOX10, SOX2, STX1A, SYBU, TBX20, TEAD2, TGIF1, TLR2, TMEM106B, TNFRSF10B, TPM1, TRIP13, TRPC5, ULK4, UNK, UPK2, UQCRH, USP15, UTY, VASP, VDAC1, VIM, WNT5A, XPO1, YTHDC2, YY1, ZC3H12A, ZC3H8, ZFP36, ZFP36L2, ZIC3, ZNF222, ZNF771, ZNFX1

Column: mmc5.xlsx-h_all_v2022_1_Hs_symbols-Unnamed_1017
Genes (138): ACVR1, ADAMTS9, AGPAT5, ALS2, ANO1, ARHGAP32, ARHGEF5, ATP2B4, ATRX, BAG4, BAX, BCCIP, BCKDHB, BLOC1S5, BMP5, CA2, CACNB4, CAMK2G, CARS2, CCDC62, CCL1, CCL15, CCL28, CD81, CENPH, CIMIP2B, CLSPN, CNOT12, DDHD1, DDRGK1, DENND1C, DNAJC17, DUSP22, EIF2AK2, ELOVL4, ELOVL5, ENTPD4, FNIP1, GNL3L, GRAMD1B, GTSE1, HM13, HOMER1, INO80, IQGAP1, ITCH, KIF14, KIR2DL3, KLHL22, LHX9, MAGI2, MAP2K1, MCTP2, MGAT2, NAA15, NAB1, NDUFAF2, NOX4, NR1H4, OLR1, OPRL1, PAK1IP1, PDE8B, PDK3, PIK3C2G, PIK3CG, PIK3R1, PKD2, PLCG1, PML, POLH, PPARD, PPIA, PRKCI, PRKG2, PRRX1, PSMA6, PTBP1, PTPA, PTPN1, PYGO2, PZP, RAB20, RASL12, RBP4, RGS2, RMND5B, RNF125, RNF40, RPS6KB1, RTN4, SANBR, SCAMP1, SEMA7A, SF1, SFRP4, SHISA5, SLC25A40, SLC26A6, SLC2A10, SLC45A2, SOCS4, SOX11, SOX3, SPINK9, STOX2, STX3, TACO1, TBC1D23, TBX18, TGIF2, TGM2, TLR4, TMEM108, TNFRSF10A, TNFSF10, TPM2, TRIP12, TRPM3, TRPV4, TSG101, TTC21B, UPK3A, USP34, USP47, UTRN, VAV2, VDAC1, VDAC2, WAS, WDR1, WDR83, WNT5B, XRCC5, ZC3H12A, ZNF121, ZNF24, ZNF580

Column: mmc5.xlsx-h_all_v2022_1_Hs_symbols-Unnamed_1018
Genes (140): ACAP1, ACKR3, ACTB, ADTRP, ATAD3B, ATP7A, ATRX, AUNIP, AXL, BAG3, BDKRB2, BFAR, BICD1, BMI1, BOLL, BSG, BTD, CA9, CALM1, CALR, CBFA2T3, CCL3, CCNJ, CCNK, CDC25B, CDK18, CEP290, CNOT9, CTIF, DENND2D, DEPDC1B, DTL, FANCM, FGFBP1, FHL5, FOXN1, FYRD1, GMFG, HDAC4, HES7, KIR2DL4, LAMTOR1, LAPTM5, LEF1, LGR6, LNPK, LONP1, LUZP4, MAP2K2, MAP2K6, MAPK1, MAPKAPK5, MAVS, MED14, METTL8, MRGBP, MRPL24, MRPS33, MYO15A, NAB2, NAT10, NCKAP5L, NDEL1, NHEJ1, NLRP2, NOX3, NR1D2, NRP2, OAS1, OPRK1, OPRM1, PCGF2, PI4KA, PIK3C3, PIN1, PKLR, PLG, POLE4, POLR2A, POU5F1, PPARG, PPM1F, PPP3CC, PRDM9, PRDX6, PRKX, PSENEN, PTGER4, PURB, RAB1B, RAB3A, RBP1, REEP1, RELN, REST, RGMA, RNF2, RNF34, SDHAF2, SF1, SFRP5, SIAH2, SLC1A2, SLC23A2, SLC50A1, SLC6A3, SMURF1, SNAP25, SOX15, SOX9, SPCS3, TBC1D4, TBX19, TCIM, THRA, TLR9, TNF, TNN, TPM3, TRIM24, TRIM68, TRPM4, TSPYL2, TTK, UMOD, USE1, USH2A, VCAM1, VCY, VDAC1, VDAC2, VDAC3, VEGFA, VMA22, VPS37C, WNT5A, WNT6, XPR1, ZBTB35, ZNF33A

Column: mmc5.xlsx-h_all_v2022_1_Hs_symbols-Unnamed_1019
Genes (140): AJAP1, AKR1C3, ALKBH1, ANKH, ARHGEF39, ATF3, ATP5F1D, BABAM2, BACH2, BBX, BCL2, BDNF, BEST1, BORA, CALCR, CAMLG, CAMP, CC2D1A, CCL16, CCL5, CCNL1, CDC42, CDH23, CDK5RAP1, CDK5RAP3, DENND4C, DET1, DHX33, DOCK5, DOK5, FBXW7, FGF18, FGF19, FUZ, FXYD7, GALNT14, GBA2, HVCN1, IFT88, IL33, INO80, ITM2C, KCTD6, KDM2B, KEAP1, KIF23, KIR2DS1, LARS1, LEF1, LRRC8E, LYN, MASTL, MIS12, MKNK1, NRP1, NUAK1, OAT, OPRM1, OR1D2, P4HTM, PAF1, PAIP2, PARP6, PAX8, PCDHGA3, PDE4DIP, PELI1, PIH1D1, PIK3CA, PITPNM1, PITX2, PKM, PLA2G1B, PODXL2, POLR2B, POLR2D, PPM1B, PRKCB, PRKD1, PRTN3, PSAPL1, PSG9, PSMB10, PSPC1, PTPN1, PVR, RAB13, RAB34, RAB3D, RBP2, RFX3, RINT1, RIT2, RMND5A, RNF113A, RNF144A, SAMSN1, SCX, SERPINF2, SLC1A3, SLC1A4, SLC39A13, SLC6A6, SNCB, SOX10, SOX12, SS18L2, SUMO2, SVIL, SYNJ2BP, TADA2B, TAPBP, TBX18, TEX14, THRB, TMEM38B, TNFAIP3, TOX, TPM4, TTBK1, TTN, TWSG1, USH2A, UTRN, VAPB, VDAC3, VDR, VEGFA, VEGFB, WNT7A, XPO5, XRCC5, ZDHHC3, ZFP36, ZFYVE16, ZNF132, ZNF304, ZNF33B, ZNF571, ZNHIT6

Column: mmc5.xlsx-h_all_v2022_1_Hs_symbols-Unnamed_1020
Genes (133): ACER3, ADIPOQ, AICDA, APPL2, ARF4, ATAD5, ATF4, ATOH8, BANK1, BCL6, BLM, BMP6, CALCR, CALM1, CALR, CALY, CANX, CASS4, CAV1, CCL17, CCL19, CD40LG, CDH1, CEP135, CHMP4A, CLRN1, CLSTN2, CUL7, EFL1, FBXL17, FBXO11, FGF17, FXYD6, GJC2, GPR61, H2AC6, IGFN1, IL1R2, KIAA1614, KIR2DS5, KLF10, KRT6A, LHX3, LOXL3, MAP10, MAPK11, MED1, METTL14, MKRN3, MTRES1, MYOT, NECTIN2, NIF3L1, NIPSNAP3B, NR1I2, OCRL, OR1F1, ORM1, OSER1, PAF1, PDE5A, PDK4, PHF10, PIK3CB, PLA2G1B, PLA2G2A, PLAC8, PLXNB1, PPIAL4F, PPP1R2C, PRKCH, PRKCZ, PRNP, PSEN1, PSMA1, RAB11B, RAD21, RAD54L, RASSF2, RBP3, RDX, RGMA, RGS2, RNF40, RPGRIP1, SAG, SCN3B, SCOC, SEMA4C, SGSM2, SLC2A1, SLC30A6, SLC35F6, SMC3, SNCA, SOX11, SOX18, SP1, SPAG6, SPRY4, SRSF5, SYNGAP1, TACO1, TAOK3, TARBP2, TBC1D14, TBX19, TBX20, TM9SF4, TMPRSS15, TNFRSF1B, TNFSF15, TPR, TRPV1, TWSG1, UACA, VAMP1, VASP, VEGFB, VEGFC, VEZF1, VIP, VPS33A, VPS9D1, VRK2, WNT7B, YES1, ZFYVE19, ZNF134, ZNF217, ZNF639, ZNF655, ZSCAN21

Column: mmc5.xlsx-h_all_v2022_1_Hs_symbols-Unnamed_1021
Genes (134): ABHD10, ADAM12, ADM2, AIFM1, AJUBA, AVPR1A, BACH1, BAG3, BCL7A, BEST1, BRK1, BRPF1, CACNA1A, CALM2, CAMLG, CAPN2, CASQ1, CASS4, CCL18, CCL21, CD177, CD44, CD63, CFLAR, CHST15, COG7, CRACR2A, CYB5R5, DHFR, DPF3, ERBIN, EZR, FBXW7, FGF16, FXYD5, FZD6, GCM2, GCNA, GRHL2, GSKIP, H2BC4, IFT57, IL26, IMPACT, KCNQ4, KEAP1, KHSRP, KIR3DL1, KRT81, LRRC4, LRRC8A, LRTM2, LSM10, LUZP1, MAPK9, MARCHF7, MED1, MELK, MRPL37, MYO18B, MZF1, NABP2, NCOR1, NDP, NKX2-1, NLRC4, NOD2, OAZ3, ODC1, OR2C1, ORAI2, ORM2, PAIP2, PAK1IP1, PALM, PDCD1, PIF1, PIM1, PLA2G5, PLAT, PLXNB3, POLR2G, PPARA, PRDX6, PRKCI, PRTN3, PSMA2, PSMD6, RAB25, RABGAP1L, RAD23B, RBP4, RBX1, RET, RETN, RGS4, RRN3, SCYL2, SEMA3B, SERPINB3, SLC1A6, SLC25A46, SLC4A1, SLC4A4, SNCG, SNRNP70, SNX25, SORCS2, SOX15, SP2, SPTBN4, SQSTM1, SRD5A3, STK31, TARS1, TBC1D5, TERF2IP, TGIF2, TP53, TRAF2, TRIB3, TWIST1, USP47, UVRAG, VAMP2, VEGFC, VTN, WNT8A, XPO1, YTHDF1, ZAP70, ZMIZ1, ZNF135, ZNF219

Column: mmc5.xlsx-h_all_v2022_1_Hs_symbols-Unnamed_1022
Genes (132): ABCE1, ACTB, ACTR8, AIMP2, ALKBH1, AREL1, ARHGAP44, ATG101, ATP5MC2, ATP6V0D1, AVP, AZGP1, AZU1, BAD, BAG2, BAK1, BCL11A, BNIP3, BRSK1, BTG4, C4A, CACNA1B, CALM1, CAMK1D, CCL19, CCL24, CD44, CEACAM1, CHDH, COL18A1, CUEDC2, CUL7, CYTL1, DBF4B, DDR1, DNAH7, DSCC1, EIF4EBP3, EZR, FBLIM1, FNIP1, FNTB, FRMD5, FXYD4, FZD9, GAR1, GDA, GREM2, HYAL2, IFNK, IQGAP1, JAM2, JKAMP, KAT6A, KCNIP4, KIR3DS1, KMT5C, KRTAP12-3, MAP2K1, MAP2K4, MARK4, MRPL27, NEB, NR2E1, NXT2, OGDH, OR3A1, OSM, PACS1, PARPBP, PCGF5, PDE2A, PIDD1, PIK3CD, PKP4, PLAU, PLCG2, PML, PPARD, PPM1A, PRKCE, PRKD1, PSMA3, PSMD10, RAB31, RAB39A, RABEP1, RAD51, RAPGEF2, RDH5, RDH8, REEP2, RHO, RND2, RNF144A, RNF31, RNF6, RSPO3, SHFL, SLBP, SLC3A2, SLC7A10, SLC8A1, SLURP1, SMTN, SP2, SP3, SRCIN1, STARD3NL, TESPA1, TFDP3, TIGAR, TMEM100, TMUB1, TNFRSF12A, TPM1, TRIM25, TRPV1, TSPOAP1, TXK, USP46, USP9X, VAMP7, VLDLR, WARS1, WDR35, WNT8B, ZNF136, ZNF224, ZNF43, ZNF695, ZPR1

Column: mmc5.xlsx-h_all_v2022_1_Hs_symbols-Unnamed_1023
Genes (136): ACSL5, ACVR2A, ACVRL1, AGBL4, AGXT2, ALKBH4, ATM, ATP6V1F, BAG6, BEST1, BID, BMP7, CACNA1C, CACTIN, CALM2, CAMK1D, CAPN3, CARTPT, CASP3, CCK, CCL20, CCL5, CCNB3, CROCC, CUL4B, DBF4B, DMAC2, DNAJB12, EIF3B, ELOVL3, ENDOU, FAM20A, GALNT4, GRHL3, GUCA1C, HMGA2, HSP90B1, IFT80, IMPACT, INA, ING2, IQSEC1, ITIH5, KCNK4, KDM4A, KIT, KLF3, KRTAP10-2, KRTAP4-11, MAP2K2, MAP3K13, MC1R, MIS12, NFKBID, NIF3L1, NPHS2, NR4A3, NRP1, NSD2, OCIAD1, OGG1, OR3A2, P2RX1, PDC, PDCD2, PDE4A, PELI1, PELI2, PIH1D1, PIK3CG, PIK3R3, PLCG1, PLCG2, PMP22, PPARG, PPP1R3B, PPP3R2, PPT1, PREX2, PRKCG, PRKCQ, PRPS1, PSEN1, PSMA4, PTAFR, PTPN11, RAB3D, RAB4B, RAD51C, RCC2, REST, RHEB, RNASE2, RORB, RP9, RTN4, SALL4, SFPQ, SIRT7, SLC30A1, SLC4A11, SLC5A3, SLC7A10, SMG7, SNTA1, SNX1, SNX17, SP3, SP4, SPATA2, SPDYE14, STMN4, SYN1, TCIM, TCOF1, TLR7, TMPO, TPCN1, TRIM26, TRPV5, TSC1, TXN, UACA, UFSP2, VAC14, VIM, WDR77, WFS1, WNT1, WNT4, WNT9A, ZBTB24, ZNF106, ZNF138, ZNF443, ZNF76

Column: mmc5.xlsx-h_all_v2022_1_Hs_symbols-Unnamed_1024
Genes (136): ACTA1, ADPGK, AKIRIN2, ANKS1B, ARHGAP25, ATP7A, AXIN2, BICD1, BMPR1A, BNIP3L, BRME1, CABP5, CACNA1D, CCDC88A, CCL21, CD19, CD28, CD47, CDC20, CDK1, CDK5R1, CEP295, CLIC6, CLIP2, CUL4A, CUL5, CXCL6, CYRIA, DAP3, DGAT1, DHX58, DLG5, DMAP1, EIF2AK2, EIF3C, ESPL1, ETAA1, F8A1, FOXL2, GAB2, GABRQ, HAMP, HAVCR2, HDAC3, HERPUD1, HJURP, IFITM1, IMPACT, ITSN1, KCTD9, KIF17, KLRB1, LGR4, LPAR5, MED1, MESP1, MFSD2A, NCALD, NDFIP1, NDUFV2, NPRL3, OPA1, OXTR, P2RX7, PALS1, PAX8, PDE4B, PDGFD, PELI1, PID1, PIK3R1, PLCG2, PLCH2, PLEC, PLEKHM1, PLG, POMC, PPM1B, PPP1R2C, PRPS2, PTGER3, RAD18, RAD51B, RALGPS2, RLBP1, RLN2, RNASE3, RNF113A, ROBO1, ROBO3, RORC, RPE65, SELENOK, SELENOT, SESN2, SFRP1, SIRT6, SKP1, SLC6A3, SLC8A1, SLX1B, SMURF1, SNTB1, SP100, SPAG6, SYN2, SYNGR3, TDO2, TET2, TLR8, TMPRSS4, TNP1, TRAF2, TRAT1, TRIM4, TRPM4, TRPV1, TRPV2, TRPV5, TSG101, TUBB3, TUT7, TYK2, WNT2, WNT9B, YWHAE, ZBED1, ZBTB7A, ZC3H12A, ZMIZ1, ZNF140, ZNF175, ZNF248, ZNF571, ZNF792, ZNF91

Column: mmc5.xlsx-h_all_v2022_1_Hs_symbols-Unnamed_1025
Genes (136): ADISSP, ANGPT4, ANKZF1, APOLD1, ARHGAP17, ARHGAP21, ATAD2B, ATOH1, ATOH8, ATP5F1A, B4GALT4, BAD, BCAP29, BCL6, BID, BMPR1B, CABP5, CACNA1E, CALM2, CALM3, CASP4, CASR, CCKAR, CCL22, CCP110, CD247, CD74, CDC14B, CDT1, CINP, CLEC4A, CMPK1, CNNM2, CORO1B, CTPS2, CXCR4, DAGLA, DAP3, EHMT1, EIF3D, FAM3A, FARP2, FBXL15, FOXL2, GJC2, GSG1, HERC2, HHIP, KCNQ5, KIAA0319, KIF20B, KLF4, KLK4, KLRC1, KREMEN2, KRTAP5-6, KSR1, MAGT1, MBD3, MBTD1, MESP1, MEX3C, MIIP, MLST8, MRC1, NECTIN2, NEURL1, NOG, NUP37, P2RX1, P2RY11, PAN2, PDE4A, PHIP, PI4K2A, PICALM, PIK3R2, PINK1, PLEC, PLSCR1, POU1F1, PRCP, PRKAG2, PRKCZ, PRKX, PSMA5, PTGER4, RAB17, RAB7A, RAC1, RAD51D, RAP2C, RECQL5, RGL3, RIPPLY3, ROBO2, RPL10, RPL27, RRN3, SAR1A, SEMA3G, SHOC2, SLC19A3, SLC6A6, SMARCA4, SNTB2, SOCS5, SORL1, SPI1, STRADB, SYDE1, SYP, TET1, THAP11, THBS1, TLR9, TNFSF15, TNIP2, TNP2, TRAF6, TRIM14, TRPM4, TSHR, TYRO3, UBASH3B, WDR11, WNT3, WNT5A, WRN, XCL1, YWHAH, ZDHHC14, ZNF141, ZNF771, ZNF99, ZYX

Column: mmc5.xlsx-h_all_v2022_1_Hs_symbols-Unnamed_1026
Genes (137): ACO2, ADAMTS12, ARL6IP4, ATP7A, ATR, B2M, B4GALT3, BANK1, BBS1, BMPR2, BRCC3, CA4, CACNA1A, CALM2, CASP8AP2, CAST, CCL23, CD4, CDC14A, CDON, CLSTN3, CX3CL1, DDX41, DEFB107B, DISP1, DTNBP1, DUSP16, EIF3H, ELOVL5, EMC6, FEV, FEZ1, FZD5, GAL3ST4, GCNT3, GRXCR2, HAUS6, HES6, HHAT, HMGN3, IL20RB, INTS15, KAT2B, KCNQ5, KIF14, KLF16, KLRC2, KRTAP5-2, LRP8, MAFB, MAGI2, MAPK8, MED18, MED24, NCF1, NELL1, NKD1, P2RX3, P4HA2, PARL, PDE3A, PDE6A, PDGFRA, PI4KA, PIK3R3, PLG, PLXNA4, PMAIP1, POU1F1, PPIAL4E, PPIP5K1, PPP1CA, PPP2CB, PPP6C, PRKCZ, PRLR, PROK2, PSMA6, PTAFR, PTPRC, RAC2, RALGAPB, RARA, RECQL4, RELN, RGMA, RIC1, RNF128, RNF181, ROCK1, RPN1, RPS3, SEMA3E, SEPTIN5, SFRP2, SHCBP1L, SKP2, SLBP, SLC25A20, SLC30A1, SMARCB1, SMPD3, SNCAIP, SOS1, SOX9, SPI1, SPIB, SRCIN1, SUDS3, SYT1, TGIF2, THOC2, THOP1, TOP2B, TRIM63, TRIM68, TRPM2, TRPM7, TSNAX, TTYH3, TUBB8, TWNK, UPB1, WNT10A, WNT5A, WNT7A, XCL2, XRCC2, ZBTB35, ZBTB7A, ZC4H2, ZMIZ1, ZNF143, ZNF304, ZNF630, ZNF707, ZPR1

Column: mmc5.xlsx-h_all_v2022_1_Hs_symbols-Unnamed_1027
Genes (138): ANKRD27, APH1B, ARFGAP1, ARHGAP39, ARPC5L, ATP5MC3, ATR, AXIN1, B4GALT2, BBS7, CA9, CACNA1B, CACNA1F, CASP6, CCL24, CD276, CD3E, CD53, CDK10, CDK5R1, COLEC11, CXCL12, DDX23, DDX41, DEF8, DEFB104B, DGKZ, DHRS3, DUOX1, EIF4G3, FCHSD2, FGF23, FGFRL1, FMN2, FSD1, GALNT12, GID8, GJA10, GRAMD2B, HDAC4, IKBKE, ITGA8, JPH2, KIF18A, KL, KLRC3, KRTAP5-1, LDAH, LMO4, LMOD3, LOC102723407, LRRC59, LRRFIP1, MACROH2A2, MAPK1, MBIP, MRPL57, MTMR2, MUL1, NABP2, NDE1, NEUROD1, NGRN, NPM1, NSD1, OSBP, P2RX4, PALS1, PCDH1, PDE4D, PDE6C, PI4KB, PJA2, PLP1, PML, POU2F1, PPID, PPP1R10, PRF1, PRKG1, PRNP, PRSS8, PSKH1, PSMA7, PTEN, PTGIS, PTH, PTPRJ, PXN, PYY, RAG1, RARG, RB1CC1, RBM8A, RELN, RIPOR2, ROBO1, ROM1, RPN2, RPS13, SAV1, SDCBP, SEPTIN4, SGK1, SH3BP5L, SLC30A10, SLC39A10, SLC44A4, SLC9A1, SNAI2, SPAM1, SPOCK1, SRC, SREBF1, SYT5, TIA1, TMEM129, TP53, TRIM44, TSC2, TTLL4, TTN, UBE2I, UBE2Z, USP13, USP36, USP47, VANGL2, WDR1, WDR77, WNT6, WNT7B, YES1, ZBTB16, ZFP91, ZNF117, ZNF143, ZNF286A

Column: mmc5.xlsx-h_all_v2022_1_Hs_symbols-Unnamed_1028
Genes (131): ACP3, ACP5, ACVR2B, ADAM17, AREL1, B3GALT4, BARD1, BATF3, BBS2, BRCA1, C1QBP, CACNA1C, CALM3, CASP4, CAT, CCL25, CD58, CDA, CDC42, CDC50A, CDCA8, CDK1, CEMIP, CFAP410, CPEB1, CPNE1, CRNKL1, CUEDC2, CXCL12, DCLK1, DDX39B, DGKE, DOCK7, DYNLL2, EEA1, ERCC6L, EXOG, EXOSC4, FA2H, FEM1B, FGF23, FOXL2, FRMPD4, GALNT7, GCM1, GPATCH3, HMGA2, IP6K2, ITIH5, KCNK10, KLRD1, LIN28A, LRRC8A, MAPK1, MBOAT4, MKKS, NCAPG2, NDE1, NF1, NHERF1, ONECUT3, OTC, P2RX5, PBXIP1, PCDHGC3, PDE4DIP, PDE6D, PICK1, PIN1, PIP4K2B, PLOD3, PLTP, PNPT1, POU2AF1, PRCD, PROC, PRR7, PRRX1, PSAP, PSMB1, PSMC5, PSMD10, PTCH1, PTH, RAB1B, RAG2, RB1, RELCH, RHOBTB1, RILP, RNF111, RNF6, ROBO2, RORA, RPS14, SACK1G, SAP130, SECISBP2, SLC24A3, SLC2A9, SLC30A10, SLC30A2, SLC6A3, SMARCA2, SMARCC1, SOX6, SPDYE10, SPHK1, SPHK2, SPTBN1, SREBF2, SULF2, SUMO1, SUSD4, TDP2, THOC5, TP73, TRIM34, TRIM48, TSEN34, TSHR, TUB, USP40, VAPB, WNT7A, WNT8A, ZBTB16, ZNF146, ZNF287, ZNF589, ZNF746

Column: mmc5.xlsx-h_all_v2022_1_Hs_symbols-Unnamed_1029
Genes (132): ACP5, ACTL6B, ADA2, ADIPOQ, AKTIP, ANTXR1, AREL1, ARG1, ARID4A, ASAH2B, B3GALNT1, BARX1, BAX, BCL2L12, BRIP1, CA11, CACNA1D, CALCA, CAMP, CD59, CDC40, CDK5RAP2, CEP57, CFHR5, CHRNA10, CLRN2, COMMD8, CPEB1, CRTAM, CXCL11, CYB5B, DCDC2, DEFA1B, DEFB106B, DGKD, DHX29, DLG5, DPF1, FBXL12, FERMT1, FIG4, FXR1, GPATCH3, GRIPAP1, HERC1, IL21, IL27RA, IRX3, KHDC1, KLHL21, LAMTOR1, LCMT1, MADD, MAPK3, MGARP, MMP20, NARS2, NDUFAF7, NF2, NOC4L, NOX5, NR2C1, NUP37, OXCT1, OXR1, P2RX7, PARD3, PCDH7, PDE6C, PIP4K2A, PLXNA1, POLR2A, POU2F2, PPP2CA, PRR5, PRRT1, PSEN1, PSMB2, PTBP1, PTDSS1, PTEN, PTGS2, RHOU, RIPK1, RNF26, RNH1, RNPS1, ROCK1, RORB, RORC, RPL17, RPS26, SCRT2, SETD4, SLC2A9, SLC30A3, SLC39A10, SLC66A1, SMARCA4, SMARCC2, SMPD3, SPTBN2, SQSTM1, SREBF1, SRF, SSB, TBCD, TET2, THOC1, TLCD3B, TLR9, TNF, TNN, TOX, TREM2, TRIM15, TRPM7, TTR, TTYH1, UBA6, UCN, UFM1, USP15, VAPA, VPS18, WNT11, WNT8A, WRNIP1, YBX3, ZNF12, ZNF148, ZNF304

Column: mmc5.xlsx-h_all_v2022_1_Hs_symbols-Unnamed_1030
Genes (131): ACE2, ACTC1, ACTN4, ALG9, AR, ARG2, ARMC10, AZGP1, B3GALT2, BCR, BMPR1A, CABP2, CACNA1C, CACNA1E, CALM3, CAMK2A, CASP3, CASP7, CAV1, CAV2, CCNA2, CCNI2, CD151, CD63, CDC20, CDC27, CDC42SE1, CHD1L, CNTLN, COPS3, COXFA4L2, CST7, DEFB105B, DHX58, DOK6, DSCC1, ERRFI1, FZD1, GATAD2B, GPR65, GPSM3, GRAMD1A, GULP1, HAUS3, HMGA2, IP6K1, IRX1, ITSN1, KIF14, KIF16B, KIF18A, LIPG, LRRC49, LRRC8A, MAP2K6, MAPK6, MED18, MKS1, NFATC4, NLRC4, NOG, NOLC1, NOS1AP, NR2C2, P2RX7, P2RY1, PABPC4, PAPOLB, PARL, PCDH8, PER1, PGLYRP1, PHOX2B, PIAS4, PIH1D1, PKD1, PLSCR4, PLXNA2, POU2F1, POU3F1, PPP2R5C, PRKAA1, PRUNE1, PSEN1, PSEN2, PTBP3, PTEN, RALGAPA2, RARA, RBM42, RELL1, RFWD3, RP1, RPE65, RPS27A, RREB1, SEC13, SH3GL2, SLC30A10, SLC30A4, SLC38A2, SMAP1, SMARCB1, SMARCC1, SMARCD1, SOX2, SRC, SREBF2, SRY, ST14, STX7, TBC1D23, TLR9, TMEM38A, TMEM53, TNFSF4, TP53, TRIP11, TTYH1, TULP1, TXNIP, UACA, UBE2J1, UBR5, UMOD, WASHC5, WNT10B, WT1, XCL1, ZBTB17, ZNF107

Column: mmc5.xlsx-h_all_v2022_1_Hs_symbols-Unnamed_1031
Genes (127): ACTL6A, ADO, ALKBH1, AMBRA1, ANP32E, AP5Z1, B3GALT1, BABAM2, BAD, BBS4, BRAF, BRD9, CACNA1S, CALB1, CAMSAP3, CASTOR2, CCNA1, CD177, CD68, CER1, CX3CL1, DDRGK1, DDX39B, DHFR, DHTKD1, DTNBP1, EIF4ENIF1, ERRFI1, ESYT3, FGD6, FTMT, FURIN, FXYD1, FZD4, GATB, GET4, H2BC12L, KAT14, KCNK13, KDM6A, KNTC1, KRT1, KRTAP19-8, LIME1, LMO4, MAP2K1, MBTD1, METTL8, MKKS, NFIB, NKD1, NLGN3, NLRX1, NOC4L, NOG, NSUN2, NUDT15, NUMBL, P2RY1, P2RY2, PAGR1, PCDH9, PCDHB14, PDE6G, PHIP, PKD2, PLPP3, PLPPR4, PLXNB1, POP5, POU2F2, PPP2CB, PRKAA1, PROX1, PSEN2, PSMB3, RAB1A, RAB29, RADX, RARG, RBBP8, ROBO1, RPL24, RPS28, RXRA, SEC14L1, SERINC4, SESN2, SH3BP5L, SH3GL2, SHC1, SHLD2, SLA2, SLC18A3, SLC23A2, SLC2A10, SLC30A1, SMARCAD1, SMARCD2, SOX6, SRF, STAT1, SUPT7L, TAF1D, TBC1D5, TEK, TMEM167B, TMEM43, TPR, TREM2, TRPS1, TTC19, TULP2, UBE2V2, USP3, VEZF1, VGLL1, VPS16, WNT11, XBP1, ZFP36L1, ZFP91, ZNF154, ZNF207, ZNF512B, ZNF678, ZSWIM1

Column: mmc5.xlsx-h_all_v2022_1_Hs_symbols-Unnamed_1032
Genes (130): AHI1, ALS2, AP3B1, ARHGEF10L, ATP13A4, AVP, BANK1, BCAR3, BMPR1B, BSND, CACNA1F, CALHM2, CALML3, CALR, CAMK2D, CAPG, CAPRIN2, CCNB1, CD40, CH25H, CNOT11, CPLANE2, CSGALNACT1, CXCL12, CYBC1, DEK, DHX33, DNAAF5, DNALI1, DNER, EXOSC5, FEM1A, FIG4, FIGNL1, FZD6, GPAA1, H2AC19, HMGA2, IKBKG, INO80D, KCNH6, KCNK12, KCNK13, KRT6A, KRTAP27-1, LMO4, LRP8, MAP2K2, MAP4K2, MAP4K3, MBOAT4, METTL3, MID1IP1, MRPL24, MRPS17, MSC, NGFR, NR1H4, NRAS, OCIAD1, OR2A4, ORMDL1, P2RY4, P2RY6, PCDHB13, PCSK9, PDE6H, PER2, PFAS, PIEZO1, PKLR, PLA2G3, PLEKHA1, PLXNB3, POLB, POMC, POU3F1, POU3F2, PRDM16, PRKAA2, PRRX2, PSEN1, PSME1, RABGAP1L, RARRES2, RNF10, ROBO2, RPS29, RUVBL1, RXRG, S100A11, SAP30L, SHB, SHMT1, SIAH2, SLIT2, SLURP1, SMARCE1, SMPD1, SNPH, SNX25, SPIRE1, SRY, SST, STARD3NL, STAT2, TAF9B, TENM2, TGFB1I1, THRAP3, TMEM223, TMEM63A, TREM2, TRIAP1, TULP3, TXN, UBE2W, UNC5C, VEGFA, WASF1, WNT2B, XDH, ZDHHC11, ZDHHC7, ZFP36L2, ZNF155, ZNF175, ZNF304, ZNF490, ZNF875

Column: mmc5.xlsx-h_all_v2022_1_Hs_symbols-Unnamed_1033
Genes (134): ACP4, ADIPOR1, AHRR, APOBEC3B, ARHGAP44, ATG9A, ATP5ME, AURKA, BDH1, BSND, CACNA2D1, CAMK4, CAPN2, CCND2, CD207, CDC123, CDC34, CDC42SE2, CDC73, CDK13, CDK5R2, CEP55, CHMP4C, CHRD, CHUK, CKAP5, COL6A6, DLGAP5, DSCAML1, DTNBP1, EIF4ENIF1, EIF5A2, ENOSF1, FBP2, FBXW7, FZD8, GATAD2A, GPR173, GPR37L1, GSKIP, H4C15, HIRA, JOSD1, KCNK12, KRT16, LIMS2, LIN28A, LPGAT1, LRP11, LRTM1, LSM10, MCCC1, MICAL1, MYOZ1, NCAPG2, NKX2-2, NPFFR1, NSMCE1, NUCKS1, ORMDL3, P2RY6, PABPN1, PAFAH1B1, PANX2, PARD3, PCDHB11, PDE1B, PDK1, PHACTR2, PIP4K2B, PKM, PML, PON1, POU3F2, POU3F3, PPP1R10, PPP1R14C, PPP1R1B, PRDM15, PRKAA1, PRKAA2, PSMB4, PSME2, PTCH1, PTGS2, PTP4A1, PTPN1, RAC1, RASIP1, RB1, RBM42, RNF8, ROCK1, RPS6KB1, RRBP1, RTCB, RXFP1, RYK, SALL1, SELE, SFMBT1, SGIP1, SHC1, SLC25A32, SLC25A38, SLC30A2, SMARCC1, SMN1, SMPD2, SNAP25, SNRNP25, SOX18, SSX1, ST6GALNAC1, STAT3, STAU1, TCL1A, TFEB, TGFBR1, TREM1, TSC1, TSLP, TSPY1, TUSC3, TYK2, UCHL5, UNK, USP47, VRK1, WNT9B, YY1, ZBED2, ZNF157, ZNF208

Column: mmc5.xlsx-h_all_v2022_1_Hs_symbols-Unnamed_1034
Genes (131): ACOD1, ACSM3, ADAMTS9, ADGRE5, ADGRG1, AIMP1, AMIGO1, APH1A, ARHGAP24, ATP5PF, ATP7A, BAZ1B, BCAS3, BDNF, BNIP1, BRCC3, C8A, CACNB1, CAV1, CCND1, CD40LG, CDK5R2, CDKL5, CEMIP, CEP97, CLN6, DENND1A, DEPDC1, DOP1B, DUOX2, EFL1, EIF2B4, EIF3L, EPS8L2, ETV7, FOXRED1, GGTLC3, GNG2, ING3, JPH1, KEAP1, KIRREL2, KRTAP16-1, LARS1, LAT, LBX2, LRFN4, LRP8, MAGT1, MAP6D1, MCCC1, MIEF1, MTA3, MTSS1, NAA10, NHERF1, NKX3-1, NPRL3, NPVF, NUMB, P2RY11, PAK6, PANX2, PCDHB10, PDK2, PLA2G1B, PLEKHA1, POU3F3, PPM1A, PPM1D, PPP2CA, PRDM14, PRKACA, PRKCE, PRMT6, PROX1, PTH2R, RAB13, RAB3B, RAD23A, RBX1, RELN, RHBDD1, RNF121, RNF31, RPS19, RRM2B, RTN1, RUNX3, SARS1, SASH3, SLC30A3, SLC7A5, SMARCC2, SMN2, SMOC2, SMURF2, SMYD3, SPRY4, STAT1, STAT4, STX5, SUCLG2, SUCNR1, SUMO2, SYT3, TBC1D24, TCL1A, TENM2, TGM2, THEMIS, TMEM109, TMEM203, TMEM231, TOLLIP, TSPYL1, TTC19, ULBP3, USP15, VPS35, VPS54, VRK2, WASL, WT1, XYLB, YWHAZ, ZC3HC1, ZNF101, ZNF165, ZNF224, ZNF750

Column: mmc5.xlsx-h_all_v2022_1_Hs_symbols-Unnamed_1035
Genes (132): ABITRAM, ACKR3, ACVRL1, ADGRL4, AJUBA, AMBRA1, AMIGO1, ANKRD49, ANO1, ATP6V1A, B2M, B4GALT6, BCL11B, BCORL1, BDKRB1, BHLHA9, C8B, CACNB2, CAPN6, CCAR1, CCND3, CCNJL, CDC27, CDH1, CDK1, CKAP5, CLEC2A, CYP7B1, DDX39B, DENND4C, DHDDS, DSCAML1, DTNBP1, DUOX1, EIF2B2, EPG5, EVI5, FAM20C, FEM1C, FIGNL1, FSD1, GDAP1, GFPT2, GLT8D1, H2AC25, HHATL, ING3, IRS2, KLK6, KRT20, KRTAP29-1, LAMTOR1, LMAN2, LY6D, LYAR, MAGEF1, METTL3, MICAL1, MLEC, MOB2, MORF4L2, MSMO1, MTFP1, MUL1, NCKIPSD, NIP7, NKX6-1, NOX4, ODAD4, OR8U8, PCDHB9, PDE6B, PDK3, PLA2G3, PLAUR, PLEKHN1, POR, POU3F4, PPP2CB, PPP2R1A, PRKAG1, PRKRIP1, PTGER1, PTK2, RAB14, RAC1, RAF1, RBP4, RNF216, RPTOR, RRAS, RTN2, S100A6, SAR1A, SLC25A23, SLC25A33, SLC30A4, SLC38A1, SMARCD1, SMYD3, SNCA, SNTA1, SPDL1, SPHK2, STAT3, STAT5A, STRN, STYX, SUCLG1, SUMO3, SYMPK, TAF15, TCAP, TCTN1, TH, THAP11, TMEM175, TNKS, TRPV4, TTC21B, TUFM, UBTF, UFSP2, VTN, WNT3A, XBP1, ZBTB14, ZDHHC2, ZNF174, ZNF225, ZNF581, ZNF622

Column: mmc5.xlsx-h_all_v2022_1_Hs_symbols-Unnamed_1036
Genes (129): ACTL6A, AIMP2, ALMS1, AMIGO1, ARID1A, ARID1B, B4GALT5, BCL2, BECN1, CACNA1S, CACNB3, CAND1, CASP3, CDA, CEP170, CEP85, CHTF8, CLEC12B, CXCR5, CYP26B1, CYP7B1, DDI2, DGCR8, DNAJC28, EIF2B5, EIF4ENIF1, FAIM, FBXL8, FMN2, GAREM1, GINS2, GP6, GSTO1, H4C14, HYAL2, IST1, JPH1, KCNB2, KIF15, KRTAP9-6, LHX4, LIN28A, LRFN3, MDC1, MKKS, MMRN2, NDEL1, NIPA2, NME2, NOD2, NOX3, NOX4, NR1H4, OR8U9, PANK1, PBLD, PCDHB6, PDGFRA, PGAP1, PGM3, PIAS2, PIH1D1, PINK1, PLEKHG6, POU2AF1, POU4F1, PPME1, PRKACA, PRKCA, PSMB5, PTAFR, PTK2, QRICH1, QRICH2, RAB24, RAC2, RALB, RBP4, RCC1L, RHOXF2B, RNASEH2B, RRAS, RXRA, RYR1, S100A14, S100A9, SATB1, SC5D, SEPTIN4, SIRT7, SLC10A7, SLC26A4, SLC38A2, SMARCD2, SNCA, SNRNP70, SNRPE, SNTB1, STAT5B, STAT6, STX1A, SUCLA2, SUPV3L1, TBC1D24, THOC5, THOC6, THY1, TIPE2, TOMM7, TREX1, TRIM68, UCP1, UMOD, UQCC3, USP3, VPS35, VPS35L, VPS54, WDR19, WDR83, WEE1, WNT3A, XRCC2, YBX3, ZIC3, ZNF175, ZNF226, ZNF398, ZNF692

Column: mmc5.xlsx-h_all_v2022_1_Hs_symbols-Unnamed_1037
Genes (130): ADGRB1, ADRB2, ANP32E, ATP6V0C, ATXN1, BAK1, BCL2, BMI1, BNIP3, CAB39L, CACNA2D1, CACNB4, CAPZA1, CCM2, CCNE1, CDC23, CDCA8, CER1, CHMP6, CLEC1B, COL14A1, COPS3, COQ8A, CUL7, DEPTOR, DPM1, EIF3CL, EXOSC4, FSCB, GRHL2, GRIPAP1, GTF2H5, HAND1, HAUS4, HEG1, HIF1AN, HOMER2, INO80D, IST1, KALRN, KLHL21, KLRK1, KRTAP4-11, LIMD1, LRTM1, MAP2K4, MARF1, MBD5, MED12, MFN1, NDUFAF5, NECAB2, NELFE, NLRX1, NMUR2, NODAL, NOL7, NPVF, NSD2, OPALIN, OR9G9, PAH, PALB2, PCDHB4, PCID2, PDK4, PDYN, PICALM, PIDD1, PLCG2, PODXL, POMC, POU1F1, POU4F2, PPP2R1A, PPP2R3C, PRDX1, PRKCI, PRKRA, PSEN1, PSMB6, PTEN, PTK2, RAB6B, RAC3, RAP1A, RELN, REN, RREB1, RUNX2, RXRB, RYR2, S100B, S100G, SCD, SCIMP, SDHAF2, SIRT6, SLA, SLC17A7, SMARCD3, SNRPB2, SNX1, SPHK2, STAT6, STX3, SUPT4H1, TAF1, TBC1D24, TEFM, TIAM1, TMEM163, TRADD, TRIM56, TRIM62, TUBA1A, UCP2, UFM1, ULK1, VEZF1, VPS25, YWHAZ, ZBED3, ZBTB8B, ZC3H12A, ZFAND2A, ZNF184, ZNF227, ZNF624, ZNF716

Column: mmc5.xlsx-h_all_v2022_1_Hs_symbols-Unnamed_1038
Genes (130): ACTL6A, ADGRB1, APOO, ARID1B, ATP5F1B, AXL, B2M, BCL2L1, CAB39, CAB39L, CACNA1C, CACNB1, CACNG1, CAPZA2, CARD9, CAST, CASZ1, CCNF, CDC34, CLEC1A, CWH43, DCAF1, DDX41, DOCK5, DOCK8, DPH6, DPM2, E2F8, EGLN1, EMC7, ENY2, EVA1A, FBXO48, FRMD7, GBP7, GEMIN8, GHRL, GSDMD, HDAC7, HOMER1, HVCN1, IFNA7, IL21, IL21R, JAM3, KIF14, KLK6, KRTAP4-9, MCPH1, MCUB, NELFA, NLGN4X, NMUR2, NOS3, NTN1, OR2A4, P2RY12, PAGR1, PCDHB3, PDE6B, PDGFRB, PIGA, PLEC, PLEKHM1, PNPT1, POM121C, POU2F2, POU3F2, POU4F2, POU4F3, PPM1A, PRKCB, PSENEN, PSMC1, PSMD6, PTH, PTPN11, RAF1, RBM10, RCN3, RELA, RGS18, RIF1, RXRG, RYK, RYR3, SALL1, SCML1, SCNN1B, SERPINE1, SHANK3, SLC12A5, SLC17A6, SLC1A1, SLIT2, SLMAP, SMARCE1, SNIP1, SNRPG, SNX1, SNX2, SSH1, STX4, SUPT5H, SYVN1, TAF9, TBXT, TJP1, TMBIM1, TMEM100, TMEM33, TNFSF11, TNFSF14, TOMM22, TREM2, TRIM41, TRMU, TSPY3, TYMS, UMOD, UNG, USF1, USP44, VMP1, YEATS2, ZIC3, ZNF112, ZNF319, ZNF708, ZSCAN26

Column: mmc5.xlsx-h_all_v2022_1_Hs_symbols-Unnamed_1039
Genes (128): ADAM15, ADIPOQ, AIDA, AKAP6, ANGEL2, APPL2, ARMC5, ATRX, AUNIP, AXIN2, AZU1, BDNF, BNIP3L, BRSK2, C2CD5, CACNB2, CAMK2D, CASQ2, CCDC186, CCNL2, CDC73, CEACAM1, CHCHD7, CPNE1, CRISPLD2, DDIT4, DHFR, EOMES, EPS8L3, EPX, FBXW7, FERRY3, FZD3, GBF1, GMPS, GOLM1, GP2, H4C12, HAND2, HEG1, IARS2, KLF9, KRTAP2-3, LHX2, LPIN3, MAVS, NCK2, NDFIP2, NOD2, NOTCH1, NSD3, OVOL3, PAK1, PCDH19, PCDHB2, PIAS4, PICALM, PIGC, PKIA, PLGLB2, PNPLA8, POMK, PON1, POU3F3, POU4F3, PPP1R1B, PPP2R1A, PRKCD, PSG9, PSMC2, PTHLH, PTK2, PTPN14, RALA, RAP2A, RBX1, REG3A, RGN, RUNX1, RUNX2, RYK, SCG5, SCN1B, SCO2, SERPINF1, SETMAR, SLC12A9, SLC1A2, SLC25A20, SMO, SNAP91, SNTB2, SORT1, SPIRE1, SSH3, STXBP1, SUV39H1, TARS2, TBL1X, TDP2, TLE2, TMEM165, TNFSF18, TOP6BL, TOX, TREM1, TRIM27, TSPYL5, TXNL4B, UBA52, UBE2D4, UIMC1, UQCRC1, USP27X, VCAM1, VEZF1, WNT5A, WWC2, XAB2, XCL1, YOD1, YTHDF2, ZC3H14, ZFAND5, ZNF189, ZNF229, ZNF471, ZNF804B

Column: mmc5.xlsx-h_all_v2022_1_Hs_symbols-Unnamed_1040
Genes (129): ACTB, ACVR1, ADAM9, ADCY10, AFG2B, ARID1A, ATF7IP, ATG5, ATP8A2, ATRX, AVP, AVPR1B, AXIN1, BARD1, BCL2L2, BDNF, BFAR, BMP2, CABP4, CACNB3, CAPZB, CD34, CDC42, CEP72, CNOT12, CRADD, CSF1R, CSKMT, CX3CL1, CYSTM1, DDX56, DEFB113, DOCK8, DST, E2F8, EBF4, ELOC, ENY2, EPB41L4B, ERMN, FOXP2, FZD6, GPR135, GPR173, GRHPR, H2BC14, IL20, INO80, JADE3, KCNAB1, KRTAP2-1, LAG3, LRRC8C, LUZP1, MAGI2, MAP1LC3A, MED15, MMRN2, MRTFB, NETO2, NPY, PAM, PDGFRB, PDK1, PIGF, PIGZ, PLGLB1, PPARA, PPM1G, PRCP, PRDM2, PRKD1, PRNP, PSD, PSMB7, PSMC3, PTH, PTK2, PTK7, RAB25, RAN, RAP2B, RNF220, RPP21, RPTOR, RTEL1, RUNX3, RUVBL1, S100A7, SAP130, SCP2, SDCBP, SEMA6D, SETDB2, SFPQ, SFRP1, SIN3A, SIX1, SLAMF8, SNAI1, SORL1, SPAG4, SPOUT1, ST3GAL5, STXBP2, SV2B, TAF1, TAS2R3, TBXT, TLN1, TMEM231, TMEM237, TMEM43, TMEM70, TRERF1, TRIM47, TSPY4, UCN, UNC5A, USF1, VCP, VPS25, VPS52, WDR41, XRN1, YTHDF1, ZKSCAN8, ZNF598, ZP3

Column: mmc5.xlsx-h_all_v2022_1_Hs_symbols-Unnamed_1041
Genes (126): ACTG1, ACTN3, ADGRB1, ANGPTL6, ANO1, ASH1L, ATP5IF1, AXIN2, BAG3, BAX, BCL2L12, BNIP3, CACNA1S, CACNB4, CAMK1D, CASR, CBFB, CCAR1, CCNG1, CNOT9, CRTC3, CSTPP1, CYFIP1, DLL4, DNAJC11, EDEM3, ELOB, FAM3A, FBXO31, FBXW7, FZD9, GNG13, GPR137, HSD17B8, IGSF9, IL22, JHY, KANSL2, KLF5, KRTAP3-3, L3MBTL4, LRRC8A, MFF, MMS19, NAPSA, NETO1, NLGN4X, NOL10, NOP16, NOTCH2, OCEL1, ODF2L, ONECUT2, PAF1, PARL, PAX8, PCLAF, PDK2, PIAS4, PIGH, PIGT, PINK1, PLK1, PLPP3, POR, POU5F1, POU5F1B, PPARD, PPP1R14C, PPP2R1B, PPP3CA, PRDM1, PRKCE, PRKCG, PSEN1, PSMB8, PTK6, PXDN, RAB11A, RAB11FIP4, RANBP1, RARRES2, RARS2, RDH8, RFX2, RHBDD1, RXFP3, S100A1, S100A8, SBF1, SCT, SDC2, SEMA5A, SETDB1, SFRP2, SKI, SLC17A7, SLC1A3, SNRNP25, SOX18, SOX9, SPAST, SPG7, STK26, STXBP3, SV2A, TAF1, TANC1, TAS2R4, TIPIN, TMEM38A, TMIGD3, TNFRSF14, TRIM46, TRIM77, TSPY8, TTC12, UGCG, USH2A, VDR, YES1, ZBED3, ZDHHC11, ZNF492, ZNF721, ZSCAN9

Column: mmc5.xlsx-h_all_v2022_1_Hs_symbols-Unnamed_1042
Genes (126): ABCC8, AKT1S1, AMIGO1, APPL2, ATP13A4, B2M, BANP, BCL6, BHLHE40, BTK, CASP1, CASP3, CCL19, CCNK, CD320, CD52, CDK1, CHMP6, CHRNA10, CNOT10, CXCR4, DDIT4, DMRTC1B, DPYSL5, ESRP2, EZR, FCHSD2, FOXP2, FRMPD3, FZD3, FZD4, FZD5, GOLGA6B, GOPC, H2BC8, HES2, IFT20, IL36G, INO80, INO80B, IQSEC1, KDM3A, KIDINS220, KLF11, KRTAP3-2, LACRT, LAIR1, LRRC7, LUZP1, MAIP1, MAVS, MBD4, MIXL1, MSMO1, MUC5AC, NEURL1, NOTCH4, NR1D1, P2RY12, PAK2, PARP14, PAX8, PDK3, PDZD7, PENK, PIK3C3, PPARD, PPARG, PPM1A, PPP3CB, PRDM12, PRDM16, PREP, PRKAG3, PRKN, PSMC4, PTK6, PURA, RAB11A, RAP1GDS1, RCOR3, RGS2, RTCB, RTN4R, S100A10, S100A9, SBF2, SCARB1, SDC4, SELENOS, SFRP1, SFRP4, SFXN3, SKIL, SLC1A1, SOCS1, SOD2, SPAM1, SPTBN1, SREBF2, TAF1D, TAF7, TAF9B, TAL1, TAOK1, TAS2R16, TBX4, TET1, THG1L, TLE6, TM7SF3, TOMM22, TP63, TRPM8, TSPAN4, UGT8, UTRN, VPS35, WDR93, WNT4, XKR8, ZAP70, ZBTB2, ZC3H12A, ZNF195, ZNF830

Column: mmc5.xlsx-h_all_v2022_1_Hs_symbols-Unnamed_1043
Genes (127): ADAMTS9, ADGRB1, AK3, ATG9A, ATP8B1, ATXN7L3, BARHL1, BMP2, BMP3, CACNG1, CCDC28B, CCDC8, CCDC92, CCL21, CCN3, CCNG2, CD177, CDKL1, CHURC1, CLDN5, CPEB4, CXCL12, CXCR4, DCHS1, DCP1A, DDX3X, DEFB103B, DEK, DOC2A, FADD, FUZ, FZD8, GAL3ST3, GINS1, GRHL2, HAND1, HIRA, ICE2, KATNBL1, KDM8, KLF13, KLF5, KRTAP3-1, LAMP1, LEPROT, LGMN, LRP8, LRRC8D, MAGED1, MAP3K20, MRPL24, MRPL49, MVP, NAXD, NELFCD, NLGN2, PAK3, PARP9, PCDH12, PCGF2, PDE5A, PDK1, PEX19, PINX1, PKLR, PML, POU4F1, POU6F1, PPARA, PPARG, PPP1CA, PPP1R11, PPP1R9B, PPP3CC, PRDM14, PRKCH, PSMC5, PTK2, RAP2A, RASD1, RBM4B, RECK, RLN1, RPF1, S100A11, SARS1, SC5D, SEMA3G, SEMA5B, SENP2, SEPTIN7, SFRP2, SFRP5, SIX1, SLC17A6, SLC1A4, SLC25A28, SLC25A31, SLC37A3, SLC4A7, SMAP1, SORL1, SOX13, SPAG9, SPRY4, SRC, SRGN, SRP9, ST14, STK40, SYNJ2BP, TAF9, TAL2, TAS2R1, TCAP, TRIM62, TWF1, UGT1A1, VAMP1, VCAM1, VIM, VPS11, YTHDC1, ZFAT, ZNF202, ZNF662, ZNF770
